Paper: PMC6897534
Source: Rummagene, which extracts columns of genes from supplementary tables. Genes are given as human symbols even where the study used another organism, and not in the table's order.

Column: elife-50036-fig7-data1.xlsx-Sheet1-Unnamed_0
Caption: also reduced cell proliferation in the absence of drug (p-value for growth defect <10−5; **Figure 7—source data 1**)  Gamma growth scores for triple-resistant genes identified in CRISPRi screens.This data was extracted from Figure 5—source data 3
Genes (5): UBR5 CAD EIF4G2 SETDB1 MED12

Column: elife-50036-fig6-data1.xlsx-Pfeiffer_CRISPRa_competition-Unnamed_0
Caption: Data obtained in the CRISPR screen validation experiments
Genes (8): ABCG2 SOX18 ANP32B ABCB1 ABCC1 GCLC TOB1 NFE2L2
